Gene lists read by software from the paper's tables and supplementary files (Rummagene). Names were converted to human gene symbols, whatever the organism studied; row order is not kept.

Genes (28): TRPV3 ANO7 SLC12A7 ANO9 ANO4 SLC12A4 KRT1 ANO5 ANO6 SLC12A5 ANO10 SLC12A6 SLC12A3 TRPM8 ANO1 ANO8 IVL SLC12A2 TRPV1 TGM1 TRPV4 ANO2 ANO3 SLC12A1 TRPV6 TRPV2 TRPV5 TRPA1
Column: 42003_2023_Article_4482.nxml--Unnamed_0
Caption: were amplified using EmeraldAmp PCR Master Mix (TAKARA) with PCR primers shown in Table **1**  Primer list for reverse transcription-PCR (RT-PCR)TRPV1TRPV2TRPV3TRPV4TRPV5TRPV6TRPA1TRPM8β-actinANO1ANO2ANO3ANO4ANO5ANO6ANO7sANO7lANO8ANO9ANO10NKCC2NKCC1NCCKCC1KCC2KCC3KCC4KRT1IVLTGM1

Paper: PMC9870996
